Paper: PMC11212999
Gene lists read by software from the paper's tables and supplementary files (Rummagene). Names were converted to human gene symbols, whatever the organism studied; row order is not kept.

Column: nihpp-2024.06.19.599741v1.nxml-Table_1-Gene
Genes (7): ACSBG1, ELOVL2, ELOVL5, FADS1, FADS2, FASN, GAPDH
